Gene lists read by software from the paper's tables and supplementary files (Rummagene). Names were converted to human gene symbols, whatever the organism studied; row order is not kept.

Genes (25): ACOX2 CCDC50 CCN2 CD55 CLGN DNAJC12 DPP4 EEIG2 F2R FABP5 FLVCR2 GLB1L2 HSF1 KLF4 MAF1 MROH1 MYC NES PLD6 PMP22 SMAGP ST6GAL1 TSPAN8 WDR25 ZNF503
Column: oncotarget-09-30363.nxml--Gene_Name
Caption: Analysis (PCA) 3D mapping of our RNA-seq data demonstrated that the DTX-sensitive PC3 and DU**1**  GSEA top-ranked RNA-seq upregulated genesTSPAN8MYCDNAJC12F2RGLB1L2PLD6DPP4FAM102BST6GAL1CD55HSF1NESZNF503CTGFPMP22WDR25CCDC50FABP5FLVCR2SMAGPMROH1MAF1CLGNKLF4ACOX2

Paper: PMC6084384
